Paper: PMC3044736
Source: Rummagene, which extracts columns of genes from supplementary tables. Genes are given as human symbols even where the study used another organism, and not in the table's order.

Column: pone.0017347.s001.xls-blood-Symbol
Caption: blood. Finally, 11 genes passed all three criteria were identified as RGs for blood. **Data S1**  The complete lists of RGs for the 13 organ/tissue types. For each gene, the CV and mean intensity of various physiological states are also included in this file.(XLS)  Click here for additional data file
Genes (11): ACTB MORF4L1 ATG4B RHOA SKP1 MYL12B TOX4 HUWE1 ARF1 SERP1 TPT1

Column: pone.0017347.s001.xls-lung-Symbol
Genes (16): RPS24 SUMO2 PNN ACTG1 RPS13 EEF1A1 HMGN2 MTCH1 RPL9 UBC EWSR1 RPL34 MORF4L1 RPS23 SERF2 RPS20

Column: pone.0017347.s001.xls-bone_marrow-Symbol
Genes (20): RPL41 RPL37A RPS20 RPS11 RPS18 RPS17 HUWE1 RPL23A RPS13 RPS8 RPS25 RPL21 TPT1 RPL7A RPS29 EEF1G RPS4X RPL3 RPS27 EEF1A1

Column: pone.0017347.s001.xls-brain-Symbol
Genes (14): RPL37A MORF4L2 EEF1A1 RING1 RPL23A GTPBP6 RPL38 DDB1 RPL34 HUWE1 PARK7 PFDN1 TPT1 TMUB2

Column: pone.0017347.s001.xls-uterus-Symbol
Genes (272): COX7C MZT2B ARL5A BTF3 RPS15A IFITM3 RAB1A DDX1 FKBP15 ITGB1 RPS23 RPL11 RPL15 GDI1 KHDRBS1 RBM22 HLA-A EEF1G DDX27 RPS7 METTL9 RPL22 GOSR1 RPLP1 RPS14 RPS6 TMA7 POLR2G MORF4L1 UBC EIF4H UQCR11 CANX RPL28 GID8 FTSJ3 UBA2 EIF3H ZFP64 UBA52 UBB RPL32 TCEA1 USP9X RPS3A RER1 USP4 PSMD2 CNOT2 RPL38 RPS11 RPL23A RPL31 YWHAQ SSR2 MYL6 SET CD63 BECN1 ATP5F1E ACTG1 SPSB3 OTUD4 TPT1 RPL10A SF3B3 RPL7A RPL27A UBE2B DDX50 PHB2 TOX4 RPS5 IFNGR2 CSNK1A1 NONO RPS9 PPP6C NAA50 RPL9 SNRPB2 IMMT RPSA TBCC RPL5 PPIA RPL37A RHOT1 EEF1A1 RPL36A HUWE1 SERBP1 EIF2B1 VAPB RUFY1 HMGB1 STARD7 RPL26 RPS27 DRG1 COX4I1 C19orf53 DDX17 NGRN APEX1 SRRM1 HARS1 RAB5A SMC1A RPL21 TERF2IP RPL41 PWP1 CCNI PPM1G PUM1 EWSR1 LSM14A SON NDUFB8 WDR82 NAP1L1 TFG EIF2S1 PPP6R3 PSMB1 ATRAID NSUN5 FBXL12 PCMT1 NPM1 SPARCL1 LSM6 RRP1B SAFB HNRNPK HNRNPR HMGN2 LAMP1 RPLP0 ATP5PF RHOA EIF4G2 MYL12B EIF4B DKC1 RPL17 SKP1 TUBA1B RGL2 ENSA RPS27A ACTA2 ARHGEF12 PNRC2 FRG1 RPL13A YY1AP1 RPS3 RPL4 SEC13 RAB6A TNPO3 OXA1L NBAS RPL13 QKI LRRC40 BUB3 RPS12 GLT8D1 ACTB DYNLRB1 PFDN1 ANP32B B2M ELAVL1 NRDC PPP1R8 RPL12 RPS20 ITSN2 RPL19 EEF1B2 RPL34 ATP5MG RPL27 HDLBP RPL6 SRP14 QRICH1 RPS17 RNPS1 TXNL1 SNW1 CFLAR ARPC5 RPL29 GIPC1 DAZAP2 JTB DDB1 BCAS2 MOB1A MBD4 EIF4A2 PNN HLA-C MXRA7 BEX3 CMC2 RXRA RPS4X OS9 ATP5MJ HSD17B10 TRIM8 APOO NACA RPS29 MRPL33 HNRNPA1 YY1 HSD17B12 RPL18 EIF1 ESD IFT20 TRIM27 SUMO1 TSN RPL10 RTCB RPS16 ATXN10 HMGN4 EIF3G EIF3A LAPTM4A ATF4 RAD17 RPS10 DEDD STAU1 GTF2F1 POLR2F RAC1 ATG4B EEF2 RPL30 SARAF UQCRB H2AZ2 PCNP UBE2D2 RPL23 PABPC3 PPCS RPLP2 EEF1D RPL24 CDC5L RAD23A RPS24 ZMIZ2 FNTA CD81 PRKAR2A PSMB4 SLC25A3 CTDSPL RPL7

Column: pone.0017347.s001.xls-breast-Symbol
Genes (16): RPS15A EEF1A1 RPL31 RPS29 TOX4 RPS20 TPT1 LRRC40 RPL41 RPS18 RPS10 RPL37A HUWE1 RPS3A RPS11 GTPBP6

Column: pone.0017347.s001.xls-kidney-Symbol
Genes (31): OAZ1 GGPS1 CHCHD2 ACTG1 GABARAP RPL15 EEF2 EEF1A1 ELAVL1 HUWE1 SPAG7 ILF3 PI4KB MAPKAPK2 ZNF544 GPX4 SNU13 RPL14 HAX1 SLC25A6 POLR2C RPSA PNN RPL37A CABIN1 TPT1 TRPC4AP RPL9 RPL41 EMC6 GTF2F1

Column: pone.0017347.s001.xls-bladder-Symbol
Genes (88): RPL24 USP34 RPS18 RPS12 USP24 RPL32 B2M RPL13A RPS10 RPL17 CCNI RPL23A UBC RPL28 NPM1 RPS17 RPS25 RPL11 UFM1 EEF1D RPS3 ACTB PNN RPL37 RPL34 RPS23 RPS7 LRRC40 RPL41 RPS27 RPS29 RPL9 RPSA UBA52 RPL10 RPL7 RPS28 RPL6 RPLP1 EEF1G MTCH1 RAB2A SETD1B RPS11 RPL38 RPL5 RPL21 UBB RPL19 RPS20 SRP14 EIF1 RPS15A RPL23 NACA ACTG1 FAU HNRNPK RPL30 HNRNPA1 RPS2 TMA7 NUCLEOLIN RPS4X RPLP2 OAZ1 RPS27A RPL31 EEF1A1 RPS24 RPL27 RPL27A TOX4 RPS14 LAPTM4A MRPL33 RPS15 RPL39 RPS8 TPT1 RPLP0 CD63 PNPO RPS16 RPS19 DDX17 RPL22 UBE3A

Column: pone.0017347.s001.xls-lymph_node-Symbol
Genes (148): MYL12B DAZAP2 RPS7 RPL32 HUWE1 RAB5A EIF3F ACIN1 RPL41 RPS15 SET RPS23 RPL35 RPLP1 PPP2R5A SEC11A RPL23A RPL17 RPSA GTF2F1 CYRIB LAMP1 PPCS ADAR PNN NDUFB1 LIN37 SRP14 UBA52 RPS2 PCBP2 ELOA PLEKHM1 RPL31 PUM1 RBMX APEX1 THAP11 POLDIP3 CYB5R3 NFE2L1 ENSA RPS3 TERF2IP ZNF212 RPL15 ARFGAP2 ATP5PO RPL7A RPL12 LRRC40 MATR3 B2M ACTG1 RPLP0 RPS19 TUG1 RPL10A CIC ARHGAP1 ACTB YY1AP1 SNX3 ATMIN OAZ1 ATG13 MCL1 HNRNPA2B1 SEC31A TMA7 ST13 HMGB1 CNOT1 SRP9 LRRC47 CALM1 GNAS DUSP11 GLT8D1 COX4I1 QRICH1 PPP6R3 RRN3 TRIOBP SKP1 SF1 PABPC1 HINT1 EIF1 MTCH1 PRKAR2A MBD1 RPS11 RPL13A FAU ACTR3 PI4KB CTCF UBC CAP1 ZYX THAP7 RPS18 CDV3 ATG4B SUPT6H UBE2B KDM3B AP1B1 SNRPB2 BBIP1 PTMA RPS14 COX7C HLA-A RPS17 GNB1 TBC1D9B TMEM222 RPS10 RPL37A EIF4G2 RAF1 RPS16 KLHL9 BTF3 UBXN6 FNTA C11orf58 RPL4 EEF1D UBB BSDC1 AIMP1 RNF220 GABARAPL2 CAPZA1 GDI1 SLC66A2 ARPC2 SRSF4 GRINA SF3A1 FAM53C MAGED2 CFL1 ATP5MG MYL12A

Column: pone.0017347.s001.xls-prostate-Symbol
Genes (61): GDI1 ILF3 RTF1 RPL41 RAB3GAP2 DDX17 GTPBP6 HDLBP UBB PUM1 RPL34 SLC66A2 RPL27 RPL7 RNF10 TMA7 CTNNA1 RPS15A LRRC40 EEF2 RPS13 VDAC2 RPS10 HADHA MDH2 RPL37 PRRC2C RPL39 DDX27 BEX3 WDR73 RPL5 RPL37A RPS28 DYNLRB1 RAD17 EEF1D EIF4H DAZAP2 SF3A1 USP34 PSMB4 HDAC3 JTB MRPL18 USP7 RPL15 TPT1 RHEB HUWE1 CIRBP HNRNPA1 RPL24 UBN1 AURKAIP1 NUCLEOLIN TOMM34 SLC12A7 DHX9 MRPL16 MORF4L2

Column: pone.0017347.s001.xls-testis-Symbol
Genes (12): EEF2 UBA52 EEF1A1 RPL37A TBC1D9B HUWE1 LRRC40 RPS20 RPL3 RPS27 SRP14 RPL38

Column: pone.0017347.s001.xls-muscle-Symbol
Genes (92): TNNC2 RPLP0 HDAC3 ATP5MF RPS10 WDR82 UBA52 RPS20 RPS27 UBB RPL37 RPL41 TPM2 RPL27A MYL2 RPS11 RPS12 RPS24 RPS29 PRDM4 RPS3A POMP EIF4G2 RPL29 MYL1 RPS25 RPL39 SNRPB2 OAZ1 RPL13 HUWE1 TPT1 XRCC6 HERPUD1 RPL12 SNX3 RPS28 RPL32 USP34 LRRC40 BTF3 RPL27 CKM RPS18 EIF1 MYL12B GAPDH RPL23A EIF4A2 RPL22 SKP1 RPS13 RPS27A NEB RPL9 RPS2 RTN4 ATP5F1B GTPBP6 MAML1 RPS14 SUMO2 HSPA8 RPL13A RPS6 RPL4 MYH2 RPS16 SLN RPL34 EEF1G RPL21 RPLP1 PI4KB RPS23 RPS15 ELOA MYBPC1 SLC25A3 RPS17 SMPX RPL7 RPL37A UBC RPL10 NDUFC2 RPL30 HDGF EIF2S1 TM9SF4 ACTA1 RPS4X

Column: pone.0017347.s001.xls-heart-Symbol
Genes (246): RPL27A HDAC3 ZCCHC8 RELA PGAM1 EI24 MRPL9 CCT8 IK UBE2L3 BSDC1 ENY2 MYL12B RPS17 RING1 NCOR1 EWSR1 HDAC2 DKC1 NDUFC1 DEDD SNU13 RPS3A SNW1 ZNF207 VASP TPI1 MARK4 FAM168B DAG1 PPP3CB HNRNPR ATXN10 TRPC4AP U2AF1 GTF2H5 ZC3H14 UBAP2L KLHL9 MINK1 TPT1 RPL13A ERH CTDNEP1 WASHC3 IPO7 NBR1 ZNF32 RPL37A RPS15A TMEM258 USP24 RPL9 COX7A2L NAA50 USP34 RNPS1 HDLBP TRAPPC4 MMADHC RPL32 RER1 PSMC5 GLO1 CCND2 RAB11A RNF10 RPL7A RPS25 GCN1 SNRNP200 MKRN1 CSNK2B RTF1 NDUFC2 SQSTM1 LRRC40 GDI1 CBX3 PSMA3 RPP30 RTCB RPL31 ATP5PD ASMTL ARCN1 SEL1L METTL9 COPB1 HMGN2 TNPO3 CHD4 PSMA1 RPL41 EIF3D LSM14A SUPT5H RPS13 CAPNS1 EIF1 UFC1 UBE2N ALDH3A2 RPS14 SRSF10 NOL9 NAT10 BRD3 TXNL1 AARS1 RPS20 POLR2C EPAS1 RPL15 CYB5R3 CHMP2A ENSA GNAS RRAGA TBCB RPL23A HDAC1 RPL21 SUPT4H1 VCP THAP11 GABARAP RPL27 G3BP1 MLF2 PGK1 PSMA6 RALB RPS2 MTO1 HNRNPD MAP1LC3B CUX1 LSM3 RPS23 ATRN THYN1 MAML1 DCTN2 SMARCE1 PSMF1 SSBP1 PLAAT3 ATF2 STX16 UBB NPLOC4 CSNK2A1 ACTR1A GIPC1 HDGF PFDN2 PSMD2 SNRNP27 PSMD4 CAPZB ZMYM4 OSBPL9 RPL11 IRF3 DDB1 BBIP1 UBC COPS6 RPL12 ACP1 PPP6C GTF2F1 SUMO1 ZNF706 ARL8B RPS27A CRKL XPNPEP1 PTK2 ARFGAP1 RBBP7 NSUN5 GAPDH OAZ1 ESD ARFGAP2 UXT NARF KHDRBS1 UBL3 OS9 RPL19 PAFAH1B1 CBX1 HNRNPAB DCTN6 FNTA TEX261 TOX4 CNOT1 TBC1D9B MCM3 PSMD13 SNRPD2 ELOA MRPL3 HUWE1 CS PCGF3 BECN1 WDR77 ZMIZ2 SNRPB2 RPL30 MED23 CHTOP PNN KRT10 SCFD1 EEF1D GLRX5 XRCC6 MGST2 ELP1 RPS27 RPS29 MB NBN KLC1 PNRC1 PNRC2 POLR2B RPL37 RPS18 RPL39 CLSTN1 RHEB HMGB1 RPL14 PCNP PHF3 COPZ1 PSMA7 TPD52L2 RPL24
